Gene lists read by software from the paper's tables and supplementary files (Rummagene). Names were converted to human gene symbols, whatever the organism studied; row order is not kept.

Genes (6): CCL2, EGF, IL10, IL4, IL6, VEGFA
Column: 1748-717X-7-64.nxml--Unnamed_0
Caption: local levels were significantly elevated compared to baseline distant levels (p < 0.05, Table **2**)  Basal cytokine levelsCytokineEGFIL-4IL-6IL-8IL-10MCP-1TNF-αVEGF

Paper: PMC3439271
